Paper: PMC10806268 (part 114 of 167)
Source: Rummagene, which extracts columns of genes from supplementary tables. Genes are given as human symbols even where the study used another organism, and not in the table's order.

Column: mmc5.xlsx-h_all_v2022_1_Hs_symbols-Unnamed_447
Genes (418): A2M, ABCA6, ABL2, ACAT1, ACVR2B, ADAMTSL4, ADAR, ADGRB1, ADPGK, AGO2, AHCTF1, AJUBA, ALDH1A2, AMBP, ANO4, ANO9, ANXA3, AP3B1, AQP4, AREG, ARVCF, ASS1, ATM, ATOH8, ATP13A3, ATP13A5, ATP1A2, ATP2B2, ATP2B3, ATP6V1B1, ATP6V1D, ATP8B1, AURKB, B2M, BAG6, BAIAP2, BAMBI, BANK1, BBS1, BCL10, BCL2, BLK, BMP2, BMP4, BNC1, BPY2B, BRAF, BRIP1, BSG, C2CD2L, CACNA2D3, CACNB4, CALM1, CASR, CATSPERD, CAV3, CBLB, CCL15, CCL3L3, CCN1, CCN3, CCNJ, CD14, CD40LG, CD80, CDC6, CDH1, CDKN2A, CEP192, CEP295, CHMP4C, CILK1, CLEC5A, CLEC7A, CLIP3, CNOT11, CNOT7, COG1, COPZ2, CTDP1, CXADR, CXCL8, CXCL9, CYP2S1, CYREN, DCUN1D1, DEFB123, DNAJC1, DSTYK, DTNBP1, EHD3, EIF3C, EIF3E, EIF6, ELOVL6, EML3, EPG5, EPPK1, ERRFI1, EXOSC3, F2RL1, FAM162A, FAM20C, FBXL12, FBXL15, FBXL4, FBXL6, FGF2, FOLR1, FOS, FOSB, FOXF2, FURIN, FUT4, FYN, FZD3, GABRA6, GALNT12, GAPVD1, GAS7, GATA1, GDF10, GDPD2, GHRH, GIT1, GJA1, GJB5, GLI4, GLRA1, GNA12, GNA15, GNAI2, GNG8, GPR137, GRIA2, GRM7, GTF2IRD1, GUCY2D, HACE1, HDAC1, HIF1A, HMGB1, HOXA5, HOXD4, HRG, HSPA1B, IBTK, IFNA10, IFNA21, IFNG, IFT172, IGF1R, IGF2R, IGLL1, IGSF21, IL15, IL18, IL1B, IL6, INO80, INSIG1, IPO5, IRF2BP1, ITGA5, ITGAL, ITPR1, ITPRIP, JAG2, KATNBL1, KBTBD7, KCNA1, KCNMB1, KIF1A, KIT, KLF4, KLK5, KLRC2, KRTAP12-1, KSR1, LBP, LCP2, LEMD3, LGALS1, LGALS3, LGMN, LIG4, LLGL1, LMOD2, LMOD3, LRRC8E, LSP1, LXN, MADD, MANBA, MARCKS, ME1, MED17, MEN1, MEP1A, MGMT, MICAL2, MIS18A, MMP14, MNDA, MRC1, MRPL34, MRPL42, MRPL43, MRPS17, MSH2, MT-ATP8, MTA1, MTSS2, MX1, MYH9, MYL7, MYO15A, NAPA, NCAPG2, NCBP1, NDFIP1, NFATC4, NINJ2, NKG7, NLRP9, NMT1, NR1I2, NR4A2, NRP1, NSDHL, NSUN3, NT5C2, NTRK3, NUF2, NUP153, NUP205, NUP62, NVL, OMD, OR12D3, OR2A12, OR4Q2, OR52E1, OR6C68, OR6S1, OTUD3, OTUD4, P2RX1, P2RY12, PAM16, PAXBP1, PCSK9, PDE6H, PDXP, PFKFB1, PGAP1, PHF10, PIGG, PIH1D1, PIK3CG, PIP4K2A, PIP4K2C, PITPNM2, PLA2G12B, PLA2G3, PLA2G7, PLG, PLXNB1, PMAIP1, POTEF, POU2F3, POU3F2, POU4F1, PPARG, PPFIBP2, PPM1F, PPP3R1, PRAMEF6, PRF1, PRKACB, PRKAG2, PRKAR2B, PRKCD, PRKCQ, PROX1, PSMD10, PSME2, PTCH2, PTK2, PTPN11, PTPN22, PTTG1, PXN, RAB3GAP2, RAC1, RAD51AP2, RALGAPA1, RANBP2, RAP2B, RAPGEF2, RARA, RBM20, RBPJ, REPIN1, RET, RGCC, RIMS3, RIOK3, RIPOR2, RNASE13, RNASEH2B, RND2, RNF149, RNF31, ROPN1, RORA, RPL13A, RPL7, RPS14, RSAD2, RTF1, RTL10, RTL4, RYR1, S100A9, SALL1, SEMA3G, SEMA4A, SEPHS1, SERINC5, SESN2, SETX, SH3BP1, SHISA2, SLC22A13, SLC24A2, SLC2A3, SLC39A2, SLC6A4, SLC7A11, SLC8A1, SLC9A1, SLFN11, SMAD1, SMAD3, SMAD4, SMARCD1, SNAP29, SNAPIN, SNCA, SNX27, SNX3, SOS1, SPATA31C1, SPINT4, SPN, SRCIN1, SRGAP2, SSTR3, ST6GALNAC6, STAB2, STAT5B, STAU2, STEAP2, STRN, STX4, STXBP4, SUCLG2, SVIL, TAF11L2, TAS2R20, TCF7L2, TEC, TEK, TERT, TESK1, TFEB, TGFA, TGFB1, THRA, TIMD4, TMEM165, TMEM250, TMOD3, TMPRSS3, TNFSF11, TOP1, TOP2A, TOP2B, TP53INP1, TRA2B, TREM2, TRPM7, TSC2, TSPYL4, TTF2, TTLL10, TUBB8B, UBE2I, UBE2M, USP49, VAX2, VCAM1, VGF, VSIG2, WAPL, WNK1, WNK4, WNT10A, WNT11, WNT3A, WWTR1, XCL1, YWHAZ, ZAP70, ZDHHC13, ZMYND8, ZNFX1

Column: mmc5.xlsx-h_all_v2022_1_Hs_symbols-Unnamed_448
Genes (419): A2ML1, ABCA12, ABCA5, ABCG1, ABI3, ACACA, ACADS, ACKR1, ACSS2, ACTB, ACTL6B, ACTN2, ADAM19, AGTPBP1, ALDOC, ALG2, ALOXE3, ALPK3, ALPP, ALS2CL, ANOS1, AP1G1, AP3D1, APOH, APP, ARAF, ARF6, ARHGAP28, ARHGAP4, ARRB2, ASCL1, ATG14, ATP1A3, ATP5PO, ATP6V1B2, ATXN3, AUNIP, BAD, BAMBI, BARX2, BBS2, BCR, BIRC2, BMP4, BMP5, BMP6, BMP7, BOD1, BPNT2, BPY2B, BPY2C, BRCC3, BTBD10, BUB1B, BUD13, C1QTNF12, C2CD3, CACNG1, CACNG5, CALCA, CALCR, CCDC187, CCDC47, CCL16, CD200, CD28, CD3E, CD86, CDC20, CDH1, CER1, CFAP107, CFAP45, CHMP7, CHRNA10, CHTF18, CLN6, CLOCK, CNGB3, CNTN2, CPSF4, CRACR2A, CX3CL1, CXCL1, CXCL10, CXCR1, CXCR2, CYFIP1, CYP26B1, CYP26C1, CYRIA, CYTH3, DAG1, DAPK2, DBNL, DCAF13, DDIT4, DDX23, DEFB124, DGAT2, DLL1, DMAC2, DPYSL5, DRG1, EIF2A, EIF3D, ELOVL2, ELP6, ERP44, EXOC1, FAM89B, FBXL18, FBXL3, FBXL5, FBXO31, FBXO7, FBXW5, FCN3, FHL2, FLNB, FOSB, FOSL2, FOXH1, FOXK2, FOXR1, FRMD5, FUT5, FYCO1, G6PD, GABRB1, GAS6, GCG, GCM1, GDI1, GIP, GJA5, GLRA2, GMFG, GNA15, GNAI2, GNAQ, GPAM, GPN2, GPR173, GPR68, GRIA3, GTF2H2C_2, H1-0, H3Y1, HACD3, HCFC2, HCN1, HDAC2, HEG1, HIF1A, HIP1R, HIPK2, HMGB2, HMGN3, HOXA6, HOXD8, HSPA1A, HTR4, HTT, HYAL2, HYDIN, IFNA13, IFNB1, IFT140, IKBKE, IKZF4, IL15, IL1B, IL36R, IL37, ILK, INPP5J, INSR, IREB2, ITGAM, ITIH6, ITPR1, JUN, KAT6B, KCNA5, KCNK18, KCNN1, KIT, KITLG, KLF4, KLHL3, KLRC3, KRTAP10-10, LDB1, LEP, LGALS2, LGALS9B, LIG4, LIME1, LPAR3, LRIG2, LYN, MACF1, MAD1L1, MAFB, MAP10, MAP1A, MAP7D2, MARCHF11, MARCHF4, MARCHF5, MAT2A, MCEE, MCM9, ME2, MED27, MGAT3, MKKS, MND1, MNX1, MOAP1, MPO, MRPL32, MRPS16, MSN, MT-CO1, MTDH, MTHFD1L, MTSS1, MVK, MX2, MYOC, NCAPH2, NCF1, NEIL1, NFIC, NKX3-1, NKX6-1, NLGN4X, NLRP10, NPHP4, NPPB, NPTN, NR1D1, NT5C, NTRK1, NTSR1, NUP155, OASL, OGN, OPN3, OR2A1, OR2T3, OR5H2, OR6F1, ORAI2, P2RX2, P2RX3, PAFAH1B1, PCBD1, PDE6D, PFKFB2, PFN1, PHF19, PIK3R1, PIK3R3, PINK1, PLA2G4C, PLCXD2, PLEKHG4B, PLP1, PLPPR4, PML, POU3F1, POU4F2, PPFIBP1, PPP1R10, PPP3CA, PRCP, PRG2, PRKACG, PRKCA, PRKD2, PRKDC, PRNP, PRR7, PRSS56, PSEN1, PSMD4, PSMD7, PTCD3, PTEN, PTPRD, RAB18, RAB26, RAB38, RAB5A, RAB7A, RAN, RARG, RB1, RCC2, RGMA, RGS2, RHOA, RHOH, RILPL1, RNASEK, RNF111, ROR1, RORC, RPL35, RPS15, RUFY1, RYR2, S100A12, SCIN, SCN3B, SCNN1B, SEC24D, SELENOS, SERPINE1, SFRP1, SIN3A, SKAP1, SLA, SLC10A6, SLC10A7, SLC25A18, SLC25A4, SLC2A4, SLC2A8, SLC5A5, SLC71A1, SLC9A1, SLIT2, SLX1A, SMAD1, SMAD2, SMAD4, SMAD6, SMARCD2, SNX29, SNX33, SNX6, SNX9, SOAT1, SORL1, SOX1, SRC, SRD5A3, SSBP3, STAT6, STK3, STMN1, STX17, STX1A, STX8, STXBP1, SUCLG1, SUN2, SURF1, SYCP1, SYN1, SYNGAP1, TAFA5, TAS2R30, TASL, TASOR, TBC1D28, TCF12, TEFM, TENT4B, TF, TFEB, TFPT, TGFB1I1, TIMP1, TMEM14A, TMEM163, TMEM237, TNFSF11, TOP2B, TP53, TPR, TRIM15, TRIM35, TRIM58, TRIM72, TRPC4AP, TUBA1A, TULP1, TWIST1, UBAP1, UGCG, ULK2, UPF2, UQCC3, USP44, USP46, VCL, VIP, VN1R1, VPS36, VPS45, WDR19, WEE2, WHR1, WNT4, WNT5B, XRCC5, YES1, YJEFN3, ZBTB16, ZCCHC8, ZDHHC1, ZFP36L1, ZIM2, ZNF311

Column: mmc5.xlsx-h_all_v2022_1_Hs_symbols-Unnamed_449
Genes (416): ACACA, ACOX1, ADAM10, ADAMTS12, ADPRS, AGO2, AICDA, AMN, ANAPC2, ANKIB1, ANXA4, APOH, AQP1, AREG, ARG1, ARHGAP21, ARHGAP23, ARHGEF5, ARPC2, ARRB2, ASAH2, ASCC2, ASH1L, ATL3, ATP12A, ATP1B1, ATP2C1, ATP6V0C, AURKAIP1, BABAM2, BANK1, BARX2, BATF, BBS4, BECN1, BIRC3, BMP1, BMP5, BMP6, BMP7, BMPR1A, BPNT2, BPY2C, BRIP1, BRMS1, BTC, C5AR2, CABP4, CALY, CASTOR2, CAV1, CCK, CCL11, CCL17, CCND1, CCNT1, CCR2, CCT5, CD27, CD2AP, CD3G, CD48, CD84, CD99, CDC20, CDCA8, CDK19, CFAP46, CHP2, CHUK, CLEC5A, CLEC6A, CLN6, COL5A3, CPLANE1, CSNK2B, CXCL12, CXCR2, CYTH2, DAAM2, DAB1, DAGLB, DCAF4, DCTN5, DDI1, DDIT4, DDX39B, DDX60, DEFB125, DNAAF11, DNAJC27, DND1, DOCK5, EFL1, EIF3F, EIF4A3, ELMO1, EPM2A, EXOC4, EZR, FABP9, FBXL20, FBXL4, FBXO2, FBXW11, FBXW8, FGF22, FHDC1, FHL3, FLVCR1, FOLR1, FOXC1, FOXH1, FOXO1, FSCN2, FUT6, FYCO1, GAB1, GABRB2, GAK, GALC, GALR1, GAS1, GAS6, GATA2, GDNF, GNA11, GNAI1, GNAQ, GNAT3, GNB3, GNG2, GPER1, GPR15LG, GPT2, GRIA4, GRINA, GSTP1, GUCY2C, H1-2, HASPIN, HAUS6, HAUS8, HES5, HIPK2, HLA-DRB1, HLF, HMGN1, HOATZ, HORMAD1, HOXA7, HOXD9, HSP90B1, IFNA14, IFNG, IGBP1, IKZF5, IL10, IL18R1, IL1R1, IL27RA, ILF3, IMPDH1, INCENP, INPP5F, INS, ITGAV, ITGB3, KANK3, KCNC1, KCNG2, KCNIP4, KCNN4, KDM1A, KDM4A, KIF14, KLHL25, KLK14, KLRD1, KRT5, LAMTOR3, LCE1A, LCK, LCT, LDLR, LGALS12, LGALS3, LGALS9, LILRB2, LIMD1, LIMK1, LOX, LRFN2, LRRC14, LRRC52, LRRC8C, LTAP1, MAFF, MAK, MAP2K4, MAP3K12, MAPK8IP2, MAPKAPK5, MARCKS, MBP, MECP2, MED7, MGST2, MIA3, MIB1, MICALL2, MIDEAS, MIS12, MKX, MLH1, MLST8, MME, MRPL11, MRPL20, MRPS18C, MRPS23, MRTFA, MSH2, MSI2, MSL2, MT-CO2, MTA2, MTM1, MTSS2, MYB, MYC, MYD88, MYO1A, NANOS1, NCKAP1L, NCOA4, NCR1, NCR3, NDEL1, NDUFA12, NEK2, NFIL3, NHERF1, NKX6-1, NMD3, NOTCH1, NPR1, NPTN, NR4A3, NSMCE4A, NTRK2, NUP160, NUPR1, OR11H12, OR14K1, OR1A1, OR4K5, OR51E2, OR5AC2, ORC3, ORM2, P2RX4, P2RX7, PARP6, PCIF1, PCYT2, PDE6G, PDE8A, PDX1, PEAK3, PFKFB3, PFN2, PHF5A, PHLDA3, PHOX2B, PIK3AP1, PIK3R2, PKN3, PKP4, PLEKHA8, PLPPR1, PMCH, PMP22, POLR2J3, POU3F3, POU4F3, PPP4R3B, PRDX5, PRKCD, PRKCE, PRKD2, PRKD3, PROK1, PSEN1, PSMB4, PSPH, PTPRM, QKI, RAB27A, RAB39A, RAB7B, RAC1, RAD54B, RANBP1, RBBP6, RBP1, RBPJ, RCC1, RCC2, RCOR2, RFTN1, RGS4, RICTOR, RNPC3, ROBO4, ROR2, RPE, RPL7A, RPL8, RPS16, RTN4RL2, RWDD3, RYR3, SAA1, SCARB1, SCYL2, SEC14L2, SEMA3E, SEMA3G, SEMA7A, SEPTIN4, SHROOM2, SIRPG, SLC22A11, SLC25A22, SLC2A5, SLC30A6, SLC40A1, SLC6A19, SLC6A20, SLC8A2, SLC9A1, SLMAP, SLX1B, SMARCE1, SMURF2, SOCS1, SOD1, SOX2, SOX4, SPHK1, SPTBN4, SPTBN5, SQSTM1, SRC, SRF, STAB2, STAM, STAP1, STEAP2, STEAP4, STK4, STK40, STOML2, SUCLA2, SVIP, SYNJ1, SYT4, TAS2R31, TAS2R38, TBCD, TBL1X, TCF15, TEK, TFAP2A, TFR2, TGFB2, THAP7, THRSP, TICAM2, TJP3, TLL1, TNFSF14, TNKS, TOMM70, TOP3A, TRAF5, TRIM29, TRIM37, TRIM39, TRIM67, TRIM72, TSPY1, TUBA1C, TUBB8B, TUT7, TXN2, UBE2A, UMOD, URI1, USP15, VAMP3, VAMP7, WBP2, WNK1, WNT1, WNT3A, XAF1, XRCC6, YTHDF2, ZFP36L2, ZNF473, ZNF658, ZP3, ZW10, ZZZ3

Column: mmc5.xlsx-h_all_v2022_1_Hs_symbols-Unnamed_450
Genes (415): ABITRAM, ACTB, ADAM11, ADAM15, ADGRB1, ADGRB3, AFDN, AGRN, AHI1, AIM2, AJAP1, ALDOB, ALG1, AMBRA1, ANKK1, ANKRD13A, ANXA2, APAF1, APOE, APP, AR, ARG1, ARG2, ARHGAP18, ARPC5L, ARRB1, ASPM, ATP1A4, ATP4A, ATP5F1A, AURKA, B2M, B4GALNT1, BACE1, BBS1, BDNF, BEX3, BLM, BMP7, BMPR1A, BORA, BPIFA2, BRMS1, BST1, BUB3, CALCB, CALM3, CAMK1D, CAPN15, CAV3, CBL, CBLN1, CCDC8, CCL18, CD28, CD38, CD4, CD59, CD84, CDC25A, CDH1, CDK5R1, CEP192, CFAP45, CFC1B, CHD7, CHRDL2, CITED1, CLSTN3, CLTRN, CNTNAP1, COQ6, CPEB1, CPSF1, CSRP3, CUL5, CUL9, CXCL12, CYTH1, CYTH3, DCAF16, DDR2, DDX21, DEFB128, DIRAS2, DISC1, DLL4, DMRT3, DNAJB9, DNAJC5, DOCK10, DRAXIN, DROSHA, ECSCR, EIF3G, EPM2A, ERO1A, EVI5, FASTKD1, FBXL6, FBXO25, FBXW11, FCHSD2, FOSL2, FOXD1, FOXO3, FRMD3, FUT7, FXR2, FYN, GABBR1, GAS6, GATA1, GEMIN2, GFAP, GFRAL, GKAP1, GNA15, GNAI2, GNB1, GNRH1, GRID1, GSPT2, GTF2F1, GUCY2F, H1-3, H2AC6, HAVCR2, HDAC4, HEPHL1, HLA-C, HLCS, HMGB1, HNF1B, HNRNPA1, HOXA9, HOXD10, IBTK, IFNA16, IFNGR1, IFNGR2, IGSF21, IL10, IL1B, IL2, IL27RA, IL2RB, ILF2, ILK, IMMP2L, IMPDH2, INHA, INTS7, IRAK1, ITGAX, ITGB3, JAK2, KCNAB1, KCNC2, KCNQ1, KDR, KIF5A, KIFC2, KLHL3, KLK12, KLK3, KMT2A, KRIT1, KRT16, KXD1, LAPTM5, LARP4B, LATS2, LCE1B, LCN1, LEP, LGALS9, LHX4, LIMS1, LMNA, LMO4, LPCAT2, LPL, MACF1, MAFB, MAG, MAP1B, MAP2K1, MBTD1, MCF2, MED14, MED30, MEIOC, MFSD2A, MIPEP, MISO1, MKRN2, MMAA, MMP14, MMP2, MPC2, MPV17L2, MRPL13, MRPL39, MRPL9, MRPS33, MSH2, MSH4, MT-CO3, MTMR10, MUL1, MYD88, MYH14, MYO1C, MYRIP, NABP2, NAIP, NCKAP1L, NDEL1, NDUFA13, NDUFAF3, NEDD4, NEK3, NFIX, NLGN2, NMT1, NNAT, NOS1AP, NOTCH1, NOTCH2, NOX1, NOX4, NR1H4, NRCAM, NTSR2, OOEP, OR14A16, OR1D5, OR1J1, OR2H2, OR2W3, OR4C3, OR4F21, ORC3, P2RX2, P2RX4, P2RX5, P2RY12, PAGR1, PAK1, PANK3, PBK, PCNT, PDE4B, PDE6H, PDGFA, PFKFB4, PGR, PHGDH, PIH1D1, PITPNM1, PKD1, PKLR, PLSCR2, PLXNB2, PNOC, POLR3D, POU3F2, POU3F4, PPP2CA, PPP2R5E, PRAG1, PRDM12, PRKAG1, PRKCE, PRKD1, PRKN, PRMT1, PRPF6, PSEN1, PSMA1, PSMC2, PSMC3IP, PSMD1, PTEN, PTPRO, PYGL, RAB26, RAB40C, RAC1, RAF1, RBBP8, RBKS, RBP4, RETNLB, RHBDD1, RHBDD3, RIC1, RIPPLY3, RMP64, RNF14, ROR2, RPL12, RPRD1A, RPS17, SAMD4B, SAR1B, SBF2, SCARB2, SCIN, SCN1A, SCN1B, SCRIB, SELE, SEMA6D, SETD2, SFN, SFRP2, SHH, SIGLEC16, SIGLEC7, SKAP1, SLC13A4, SLC16A1, SLC35D3, SLC37A3, SLC5A1, SLC5A7, SLC8A1, SLC8B1, SLIT3, SMAD2, SMAD5, SMAD7, SNAP29, SNAPIN, SOCS1, SORD, SOX13, SOX3, SOX8, SP1, SPAG9, SPATA31A1, SPDYC, SPTA1, SQSTM1, SRGAP2C, SRP54, SS18L1, SSH1, ST8SIA3, STAM, STK11, STK3, SYDE1, SYK, SYT5, TACC1, TAS2R38, TBCE, TCF21, TENT5A, TESK1, TFEC, TFF1, TFRC, TGFB3, THADA, THOC1, TLN1, TMEFF2, TMEM106B, TMEM119, TMEM278, TNFRSF21, TNFSF18, TNFSF9, TOLLIP, TP53, TPR, TRIM27, TRIM37, TRIM44, TRPM4, TRPV4, TSPYL1, TTLL5, TUBB8B, TUBG1, TWSG1, UBB, UBE2B, UBE2L6, UBR2, ULK1, USP44, VAMP2, VANGL1, VAX2, VPS51, VTN, WDR38, WDTC1, WNK4, WNT2, WNT3A, XIAP, YWHAB, ZCCHC17, ZDHHC3, ZDHHC5, ZNF337, ZNF740, ZPR1

Column: mmc5.xlsx-h_all_v2022_1_Hs_symbols-Unnamed_451
Genes (414): AATF, ABHD17A, ABI1, ABRAXAS1, ACADSB, ACTL6A, ACVR1, ADAM12, ADCY1, ADCY10, AHNAK, AIM2, AJUBA, AKR1B1, AKR1C2, ALB, ALG5, ALOX15, AMBP, AMOTL2, APOBEC1, APP, APTX, ARHGAP11B, ARHGAP6, ARSB, ASS1, ATOH8, ATP1B1, ATP2B4, ATP4B, AURKB, BABAM1, BACE1, BANF1, BAP1, BBS4, BCOR, BDH2, BEST2, BHMT2, BMP2, BMP7, BMPR2, BRAF, BRD7, BRPF1, BTAF1, CADPS2, CALM2, CALM3, CAMK2G, CCDC136, CCDC61, CCKAR, CCL1, CCL19, CCN3, CCNA2, CCT3, CD200, CD40, CD69, CD8A, CDC25B, CDC73, CDH1, CDK5R1, CEBPD, CELSR1, CHCHD5, CHMP6, CIRSR, CLDN14, CLDN17, CLIC4, CLIP3, CNNM2, COG4, CPNE6, CYCS, CYFIP1, DCUN1D2, DDI2, DEFB118, DHFR, DMRT1, DNM3, DNMT3A, DOCK4, DOK2, DSCC1, DUS1L, DUSP16, EHD4, EID1, EIF2AK3, EIF3H, EIF4A2, EIF6, EPGN, ERCC6L, FAM156A, FAM53C, FBF1, FBXL5, FBXO24, FBXW8, FLRT3, FMR1, FSCN1, FSIP2, FUT8, FZD5, GABPA, GATA3, GEMIN8, GHR, GLRX2, GNAI2, GNAI3, GNG12, GNG3, GOLGA2, GP1BA, GPD1, GPR35, GPSM2, GRID2, GUCA1A, H1-2, H1-4, H2BC4, HAMP, HAPLN2, HGF, HIF1AN, HLX, HMGB2, HMGCS1, HNRNPA2B1, HOXA10, HOXD13, HSP90AA1, IDE, IFI6, IFNA17, IFNGR2, IHH, IKZF3, IL12A, IL20RB, IL2RG, IL4, IL4I1, IMPDH1, INAVA, INCENP, INHBA, INS, IQGAP1, IRF1, ISL1, IST1, ITGB1, ITGB1BP1, JARID2, KCND2, KCNQ1, KCNQ2, KCTD1, KCTD17, KDR, KEAP1, KIF1A, KIF25, KIF3B, KLF4, KLHL12, KLHL3, KRT1, LCE1C, LEFTY2, LGALS9, LHX8, LILRB3, LIMK1, LIN28A, LITAF, LMAN1, LPL, LRP5, LYPD3, MAOB, MAP2, MAP2K2, MAP3K7, MAP9, MAPK8IP2, MBD4, MBP, MC1R, MCL1, MCOLN2, MCUB, MCUR1, MDM2, MED12, MKKS, MLH1, MLPH, MLST8, MLX, MMD, MNAT1, MOCS1, MPC2, MPL, MRPL1, MSH4, MSN, MST1R, MT-ATP6, MT-CYB, MTMR2, MYBL2, MYH9, MYO5A, N4BP1, N4BP2, NAV3, NCBP2, NDE1, NDUFC2, NEDD8, NEUROG1, NFKB1, NIPBL, NLGN4X, NMB, NOC2L, NPC1, NPTN, NR0B2, NT5C2, NTRK2, NTSR1, NUP62, OASL, OR1B1, OR1E1, OR2T8, OR4S1, OR51G1, OR52K1, OR5B3, P2RX7, PA2G4, PAK1, PAK2, PAN3, PARD6A, PATZ1, PAXIP1, PCM1, PDCD4, PDE5A, PDGFB, PDLIM4, PDXDC1, PEDS1, PFKL, PHLDA3, PIGX, PIK3C2A, PIWIL2, PKHD1, PKM, PLPP3, PLSCR3, PNPLA3, PNRC2, POU4F1, POU4F3, PPARA, PPCS, PPFIA4, PRKAR1A, PRKCA, PRKD2, PRKDC, PRKG2, PROX2, PRPH2, PRPS1, PSMA2, PTCD2, PTGS2, PTPN1, PTPN23, PTPN9, PTPRS, PYROXD2, QSOX1, RAB11FIP1, RAG1, RALA, RANGAP1, RCVRN, REST, RFWD3, RGS2, RGS7, RHOA, RHOB, RHOBTB1, RNF128, RNF216, RNF4, RNF7, RPL30, RPP25, RPS19, RPS27L, RTN4, RUNX2, SAMM50, SART1, SAXO6, SCN1B, SEMG1, SERAC1, SERPINF2, SFPQ, SH3BGRL, SIRT6, SKOR1, SLC10A5, SLC26A5, SLC34A1, SLC5A3, SLC6A1, SLC8A3, SMAD3, SMAD4, SMG6, SNAI2, SNX4, SOHLH1, SOX17, SOX9, SPC25, SPEF1, SPG7, SPHK1, SPR, SPTBN2, SRP9, SRPX2, STAP1, STK4, STX4, STXBP1, SULT4A1, SUN2, SUPT6H, TAC1, TADA2A, TAOK1, TARM1, TBX19, TCF7, TET2, TFR2, TGFBR1, THUMPD3, THY1, TIAM2, TMC3, TMEFF2, TNFRSF11B, TNFRSF14, TNFRSF21, TNN, TOGARAM1, TRA2A, TRADD, TRIAP1, TRIM46, TRIM68, TRPS1, TSPY9, TTLL1, TTYH3, TUBA8, U2AF1L4, UBE2D3, UBE2L6, UCHL1, UCP1, USP44, USP47, UTP25, UXT, VRK1, VWF, WBP2, WDR24, WFDC11, WNT3, XRN1, ZC3H10, ZNF106, ZNF318

Column: mmc5.xlsx-h_all_v2022_1_Hs_symbols-Unnamed_452
Genes (413): ABRAXAS1, ACAT1, ACSL1, ACSM5, ACTA1, ACTB, ADAM15, ADAM9, ADIPOQ, AGK, AIP, AIRE, APTX, AQP2, AREG, ARHGAP10, ARHGDIB, ARL2BP, ASIC2, ATM, ATP1B2, ATP2A2, ATP2B4, ATP5F1B, ATP6V0A4, ATP6V1E1, ATRX, AVPR1A, AXL, B3GAT3, B4GALNT1, BANP, BCHE, BCL10, BMERB1, BMPR1A, BPNT2, CALR, CAMKMT, CAPG, CASK, CATSPER3, CBLB, CBR4, CCDC186, CCL2, CCNJL, CD177, CD19, CD3D, CD3E, CD40LG, CD72, CD74, CDC25C, CDC42, CDH23, CDK9, CEP152, CEP55, CERS6, CHMP4C, CHST8, CLASP2, CREB3L1, CSDC2, CSRP3, CTR9, CUL7, CYBRD1, CYP4F2, DEK, DENND1A, DET1, DNAJA3, DROSHA, DZIP3, ECRG4, EHD3, EIF3I, EIF4H, ELL3, ELOVL5, ENO4, FAM3A, FBXL4, FBXO22, FBXO32, FGF21, FGF23, FGFRL1, FIS1, FLRT2, FSCN2, FXN, FZD1, GABRB3, GANAB, GAS6, GATA2, GATA3, GATA4, GBA2, GDAP1, GDF6, GIGYF2, GINS3, GJA1, GJA9, GK5, GLT6D1, GNAI3, GNAL, GPC1, GPER1, GPI, GPLD1, GPR15LG, GREM1, GRIK1, GSKIP, GUCA1B, H1-3, H1-5, HCFC2, HDAC4, HEATR5A, HIKESHI, HMGB2, HMGCS2, HNRNPC, HNRNPD, HOXA11, HRK, HTN1, IDO1, IFIH1, IFNA21, IFNW1, IGSF9, IKBKB, IKZF2, IL12B, IL1A, IL2, IL27, IL4R, IMPDH2, INHBB, INS, INSR, IRF3, IRF8, IRS2, ITGA2, ITGB2, ITIH1, KCNE1, KCNG2, KCNIP3, KCNQ3, KDR, KDSR, KIF15, KLHL20, KYNU, LARP1B, LCE1D, LEPR, LETMD1, LGR5, LRP4, LRRC49, LTA, LY86, LZTR1, MAFF, MAL, MAP1A, MAP1B, MAP2K2, MAP2K6, MAP4, MAP6D1, MAPK3, MAPRE3, MAST1, MBTD1, MC1R, MCCC1, MCM2, MCM3AP, MDM4, MIDN, MKS1, MME, MMP14, MOCS2, MPG, MPL, MRGBP, MRPL18, MSN, MT-ATP8, MT-ND4, MTA2, MTCL3, MTNR1B, MUC20, MXRA5, MYD88, MYH3, MYO6, MYRF, NANOGP8, NANOS3, NBAS, NBN, NEURL1B, NEUROD2, NFX1, NHERF4, NIPBL, NIPSNAP3A, NKAP, NKX3-1, NME1, NMNAT2, NOA1, NOL11, NPM1, NRG1, NRP2, NSG1, NUDT1, NUDT18, NUDT9, NUMA1, OBSCN, OPRK1, OR11G2, OR11H2, OR13H1, OR1E2, OR2T3, OR9K2, PADI4, PAK2, PAK3, PALS1, PARD3, PARVA, PCLAF, PCSK9, PDGFRA, PFKM, PGM5, PIK3C2B, PINK1, PKD1L3, PKP2, PLA2G6, PLSCR4, PMF1, PMP22, POGZ, POR, PPARG, PPFIA2, PPP1R15A, PRAME, PRDM7, PRKACA, PRKCA, PRKD2, PRND, PRPS2, PRSS22, PSMA3, PTBP1, PTH1R, PTPRC, PTPRZ1, RAB11FIP5, RACGAP1, RALB, RAP1GAP, RASGEF1C, RBM39, RBP4, REEP2, RGMB, RHEX, RHO, RHOA, RIPK2, RNASEL, RND1, RNF19A, RNF6, ROCK1, ROCK2, RP1L1, RPL38, RPP25, RPS21, RPUSD4, RUNX1, RUVBL1, S1PR2, SAC3D1, SCAI, SCN2A, SCNN1A, SEC13, SEMA3F, SEMA4C, SFRP1, SGIP1, SGK1, SGK3, SH3BP1, SH3BP5L, SH3GLB1, SHMT1, SIAH1, SLAMF1, SLC12A8, SLC17A5, SLC3A2, SLC5A10, SLC5A5, SLC6A4, SLC9A1, SLF1, SLIT2, SLIT3, SLX1A, SMAD4, SMARCA4, SMURF1, SNAI2, SNAPIN, SNX9, SOSTDC1, SOX10, SOX11, SOX13, SPAG1, SQLE, SRSF2, ST14, STAU2, STK11, STMND1, STXBP3, SYK, TACR1, TAF9, TAL1, TAP2, TBX18, TCF7L2, TDG, TFRC, TGFBI, TGFBR2, TIAM1, TJP3, TMEM38A, TMEM59, TNFRSF25, TRAPPC6A, TRIM14, TRIM2, TRIM5, TRIP12, TRPM7, TSNAXIP1, TSPAN17, TSPY3, TTK, TULP3, TUT7, TXNDC12, UBA52, UBE2N, UBIAD1, UBQLN4, UBR2, UCP2, UFD1, UVRAG, VGLL2, VPS37B, WASF1, WASHC5, WEE2, WFDC9, WHRN, WNT5A, WWTR1, XPO5, YARS2, YBX3, ZDHHC5, ZFP36L1, ZFYVE9, ZIM2, ZNF547, ZNF875, ZPR1, ZZZ3

Column: mmc5.xlsx-h_all_v2022_1_Hs_symbols-Unnamed_453
Genes (405): ABCC11, ABCC6, ABCC8, ABHD17B, ACTN1, ADAM17, ALDOC, ANKH, ARG1, ARHGAP11B, ARHGAP25, ARHGEF11, ARNT, ARRB2, ATF5, ATP1B3, ATP6V0A2, ATP6V0A4, ATP6V1H, AVP, BAAT, BAX, BCL7C, BEST2, BMP6, BMPR2, BRCC3, BRSK1, BTC, BTK, CACNG4, CAMK2A, CAPZA1, CASR, CAV1, CBLC, CCL20, CCL3, CD1D, CD248, CD3G, CD40LG, CD46, CD70, CD79A, CD83, CDC25A, CDC27, CDC42EP4, CDK5, CHCHD10, CHRDL2, CLOCK, CNOT12, CNOT6L, CNTN6, CORO1B, CPNE1, DDRGK1, DEFA1, DIXDC1, DNAAF5, DPYSL5, EHD2, EIF3J, EIF4E3, EIF6, ELMOD2, ELOVL5, ERI1, EXD3, FADD, FAM120A, FAM53B, FBXO10, FBXO4, FBXW7, FBXW8, FER1L5, FIGNL2, FLRT1, FOXO1, FOXP1, FTSJ1, FZD6, FZD7, G3BP2, GABRB1, GABRD, GATA1, GATA3, GDNF, GEMIN5, GET1, GJC3, GNAL, GNAO1, GNG4, GPLD1, GPM6A, GPR107, GPR132, GPR68, GPRASP3, GRIK2, GRM5, GUCA2A, H1-4, H1-6, HECTD1, HMGN1, HMGN3, HNRNPD, HNRNPU, HOXA13, HRAS, HTN3, HYAL2, ID1, IDE, IFNB1, IGBP1, IGHMBP2, IL12A, IL17RA, IL18, IL1B, IL34, IL36B, IL4I1, IL6, IMPA1, INCA1, INHBC, INO80D, INS, INSR, INTS11, IRF5, IST1, ITGA3, ITGB3, ITIH2, JAM2, KCNE5, KCNH6, KCNIP2, KCNK15, KCNS1, KDM6B, KEL, KIAA0319, KIF23, KIT, KLHL3, LCE1E, LCLAT1, LGALS3, LIN28B, LIPT2, LMNA, LMOD1, LPAR3, LRP6, LSM1, LSM14A, LTAP1, LTF, MAOB, MAP1B, MAP2K4, MAPK7, MAPT, MBIP, MBP, MEAF6, MED1, MEFV, MGAT3, MLIP, MMP19, MON1A, MOV10, MPP1, MPV17, MPZ, MRPL2, MRPL44, MRPS21, MSX2, MT-CO1, MT-ND5, MTNR1A, MTOR, MX2, MYBL1, MYH15, MYH6, MYH9, MYO9A, NAIP, NALCN, NCK1, NDFIP1, NDST4, NDUFAF4, NFATC1, NFATC3, NFE2L2, NIPSNAP2, NKX2-1, NKX6-1, NLGN2, NLRP2B, NOS2, NPAT, NPPB, NPTN, NR4A1, NRCAM, NRP1, NRXN1, NSMF, NUDT18, NYNRIN, OLAH, OPN1MW, OPRD1, OPRM1, OR10R2, OR2T4, OR4Q3, OR51B4, OTC, OTOP3, OXSM, PANK1, PANK2, PAX2, PCID2, PCK2, PDE4D, PDLIM3, PERP, PFKP, PHACTR4, PHOX2B, PI3, PIK3C2G, PITPNA, PJVK, PLAU, PNKD, POGZ, POU4F2, POU6F1, PPARG, PPCDC, PPFIA1, PPP1CC, PPP2R1A, PPP2R5A, PRDM6, PRDX6, PRKCA, PRKCD, PRKCG, PRKN, PRLR, PRNP, PROX1, PRPF38A, PRPF40A, PRPSAP1, PSMA4, PSMB11, PSMF1, PTCH1, PTGS2, PYCARD, RAB26, RAB3D, RAD54L, RARA, RARRES2, RASGRF1, RC3H2, RCN1, RFXANK, RHOB, RHOU, RIGI, RIPK1, RIPK2, RNASEH2B, ROBO1, ROM1, RP1, RPA4, RPLP0, RPS24, RPS6, RPS6KA3, RPUSD4, SAMHD1, SCN2B, SCNN1B, SEC13, SEC31B, SEC61A1, SEMA5A, SEPHS2, SEPTIN5, SERPINH1, SETMAR, SFRP2, SGMS1, SH3RF1, SHMT2, SHPRH, SIN3B, SLC13A4, SLC22A5, SLC25A33, SLC26A5, SLC27A1, SLC39A8, SLC6A1, SLC7A11, SLC8B1, SLCO3A1, SMARCA4, SMARCD3, SOX15, SP3, SPATA20, SPRED3, SPRY4, SRBD1, SRC, SRD5A1, STAC2, STAT3, STK24, STMN1, SYNPO2L, SYTL3, SYVN1, TACR1, TACR3, TAFAZZIN, TBC1D16, TBC1D17, TBCK, TCF7L2, TEAD3, TENM2, TENT5C, TERT, TFEB, TGFBR3, TGM4, TH, THEMIS, TIPE2, TMEM109, TMIE, TMX2, TNFRSF11A, TNFSF13, TNKS, TOR4A, TREM2, TRIT1, TRMT10C, TSLIG3A, TSPY4, TTN, TWIST1, TXN, UACA, UBE2V1, UBE3C, UBR5, UGCG, UQCC2, USP22, VDAC2, WIPF3, WNK1, WNT3A, WNT6, WRN, YIPF5, YTHDF1, YTHDF3, YWHAB, ZC3H14, ZFP36L2, ZIK1, ZKSCAN5, ZNF318, ZNF619, ZNF845, ZYG11B

Column: mmc5.xlsx-h_all_v2022_1_Hs_symbols-Unnamed_454
Genes (412): AASDHPPT, ABCA9, ABCF1, ABITRAM, ACE2, ACTN4, ADAM18, ALG6, ALOX12B, ALS2CL, AMPH, ANAPC4, ANGEL2, ANO1, ANO7, APEX1, APH1B, APOA4, APOL1, APP, ARG1, ARHGAP18, ARL2, ARMCX6, ARNT, ARRDC4, ASMT, ATAT1, ATG4D, ATM, ATP6V1G1, ATRX, ATXN3, AVP, AXL, BAG2, BBS1, BCL2L1, BCL7B, BECN1, BIN1, BMP4, BTK, BTN1A1, BUB1, BUB3, CABP5, CALCR, CALM1, CALM3, CAMLG, CAP1, CAPZA2, CASK, CC2D1A, CCDC40, CCL21, CCL3L1, CCL5, CCND2, CCR10, CD2AP, CD3E, CD44, CD47, CD74, CD79B, CDC42EP4, CDK10, CDK14, CDK5R1, CDK5R2, CDSN, CENPS, CERS6, CHIA, CHMP4A, CHRDL1, CNTN2, CNTNAP1, COG4, CRYL1, CUL4B, DBNL, DCAKD, DDR2, DDRGK1, DKKL1, DNAJC30, DSCAML1, DSTYK, DUOXA2, DUSP23, DYSF, EIF3E, EIF6, ELP2, ELP3, EVL, EZR, FASLG, FBXO22, FBXO31, FBXO9, FBXW8, FGD3, FIG4, FKBP8, FLRT3, FOXA2, FOXL1, FOXL2, FRK, FTH1, FYCO1, FZD6, FZD7, GABRE, GALNT3, GATA2, GATM, GC, GFER, GNAO1, GNAQ, GNPAT, GPD1L, GSK3A, GUCA2B, H1-5, H2AZ1, H2BC1, HCN2, HDAC4, HIF1A, HLA-A, HMGN2, HMSD, HNRNPD, HNRNPU, HOXB1, HPCA, HRH4, ID2, IFNL1, IFNW1, IFT57, IGF1, IL12B, IL17RD, IL36R, IL6R, IL7, ILK, IMPA2, INS, INSM1, IRF2, IRF7, ISLR, ITGA4, ITGB4, ITIH3, IWS1, IYD, JMJD6, JUP, KANK2, KANSL2, KBTBD2, KCNIP1, KCNK16, KCNS2, KCNT2, KIF26B, KIF5A, KRAS, LCE1F, LCK, LDLR, LGALS9, LMNA, LRRN1, LRSAM1, LSM10, LTB, LY96, LYN, MAFF, MAN1C1, MAP2, MAP3K5, MAPK13, MAPT, MDK, MECP2, MED1, MED13, METTL14, METTL3, MRE11, MRPL4, MS4A1, MT-CO2, MTAP, MTNR1B, MX1, MYBL1, MYBPC3, MYH13, MYH7, MYH9, MYO5A, MYO9B, MYOZ1, MYRIP, NCAPD3, NDEL1, NECTIN1, NEDD4L, NFATC4, NFIB, NFX1, NIPBL, NKX2-8, NOCT, NODAL, NOS1, NOTCH1, NPHP3, NPPC, NR0B2, NR2E1, NRARP, NRDE2, NRXN2, NSF, NUB1, NUDT4B, NUP62, OBI1, OMP, OR1G1, OR2T29, OR4M1, OR51B2, OR8B8, OSBP, OXCT1, PARN, PATZ1, PAWR, PBRM1, PCM1, PDGFRB, PDLIM4, PHACTR4, PHF8, PIAS2, PIF1, PIK3R4, PIP4K2C, PITPNA, PKN2, PKP1, PLA2G12B, PLA2G2D, PLAUR, POLDIP2, POLR2L, POU1F1, PPP1R3G, PRKAG3, PRKCB, PRKCE, PRNP, PRPSAP2, PRR5L, PSMA5, PSMB9, PSMC2, PTEN, PTPN20, PTX3, QPCTL, RAB1A, RAB40AL, RAB8A, RASA1, RBMS3, RBX1, RIMBP3B, RIOK2, RIOK3, RNF111, RNF186, ROBO2, RPA4, RPE65, RPL4, RPLP1, RPS25, RPS3, RTRAF, RUNX3, SARM1, SCAI, SCGB3A2, SCIMP, SCN3A, SCNN1D, SEMA3G, SEMA4A, SEMG2, SENP3, SEPHS1, SERINC4, SFRP4, SGK3, SH3BGR, SI, SIGLEC9, SIN3A, SIPA1, SKA2, SLC10A1, SLC25A1, SLC25A46, SLC38A2, SLC41A3, SLC67A1, SLC6A18, SLC6A4, SLC7A5, SLN, SLX4, SMAD1, SMARCC1, SMARCD1, SMC5, SMO, SNAPIN, SNX30, SNX9, SOCS2, SP3, SPDYE4, SPTLC3, SRD5A2, SRF, SRSF9, ST6GALNAC4, STAT5B, STH, SWI5, SYF2, SYK, SYTL4, TARBP2, TAS2R39, TAS2R42, TBK1, TCF7, TECTB, TEFM, TERT, TFB2M, TGFB1, TGFBR3, TGM2, THBS1, THOC1, THOC2, TIE1, TIGAR, TMEM161A, TMEM87A, TMIGD1, TNFRSF10B, TNFRSF14, TNFSF12, TOMM70, TRAPPC12, TRIM15, TRIM59, TRIP12, TRIP4, TSLIG3A, TSPY8, TTLL1, TUBG1, TYMS, UBE2V2, UMOD, VCP, VGLL4, VPS36, VTCN1, WDR1, WNT7A, WTAP, WWTR1, XRCC2, XRCC6, YTHDC2, YWHAE, YWHAZ, ZBED1, ZNF451, ZNF484, ZNF652, ZNF776

Column: mmc5.xlsx-h_all_v2022_1_Hs_symbols-Unnamed_455
Genes (405): A1CF, ABCA6, ABL1, ACAT2, ACSM3, ACTN2, ACVR2A, ADAM17, ADAM19, ADAM9, ADPRS, AGO2, AIFM1, AKR1B1, AKR1D1, ANAPC13, ANAPC4, ANG, ANKRD53, ANXA6, APOE, APPL2, ARG2, ARHGAP24, ARHGAP29, ARL2, ARMC5, ARRB1, ASPA, ASPM, ATCAY, ATG16L1, ATL3, ATM, ATP13A5, AVP, AVPR1B, B4GALT1, BLOC1S3, BLOC1S6, BMAL1, BMPR2, BRD2, BRD7, BRSK1, BTNL2, CADM1, CALM1, CALR, CAMSAP3, CAPN3, CASK, CATSPER4, CAV1, CAV2, CCL22, CCL3, CCL4, CCN3, CD180, CD27, CD302, CD81, CDC23, CDC42, CDK5RAP1, CEACAM6, CEP63, CEP83, CHMP2B, CHST5, CHTOP, CIITA, CLIP1, CNOT2, CNOT4, CNOT6L, CNTLN, CORO1C, COXFA4, CTPS2, CUL4A, CXCL16, DAAM1, DALRD3, DDRGK1, DKK4, DLL4, DSE, DYNLT3, EFCAB7, EIF2AK4, EIF2B4, EIF4A1, ELOVL7, ENTPD4, FBXO22, FBXO4, FBXO8, FGD5, FGF20, FIGN, FLNA, FLRT2, FN1, FNIP1, FOXJ2, G6PC1, GABRG1, GAL, GAPDH, GATA3, GBA1, GID8, GLRA1, GNAS, GPR148, GPS2, GRB2, GRIK3, GRTP1, GTF2I, GTF3C4, H3-3A, HCFC1, HCN2, HDGFL3, HES1, HIVEP3, HK2, HMBOX1, HMGA1, HNRNPL, HOXA13, HOXB2, HRAS, HYDIN, ID3, IGF1, IKBKE, IL15, IL1A, IL33, IL4, IL6ST, IL9, INHBA, INPP1, INPP5D, INSM1, IPPK, IREB2, ISG20, ITFG2, ITGA1, ITGA5, ITGA6, ITGB5, ITGB8, ITIH4, KANK2, KBTBD6, KCNA5, KCNE2, KCNG2, KCNJ2, KCNQ5, KDM8, KIF5B, KLF4, LCE2A, LCP2, LEP, LIMA1, LIMS1, LNPEP, LPCAT1, LRRC8D, LTBR, LUC7L, LYG2, MADD, MAGEB18, MAGEL2, MAP4, MAPT, MEF2C, MEFV, MEIKIN, MEIOSIN, MIEF1, MIF, MKRN2, MME, MRPL15, MRPS34, MRPS7, MT-CO3, MT-ND3, MTCH1, MTHFD2L, MTOR, MYADM, MYH10, MYH11, MYO19, NAV3, NCOA1, NCOA4, NDP, NECTIN2, NEDD9, NEFM, NFE2L2, NFKB1, NHLRC1, NIPAL4, NLGN3, NLGN4X, NLK, NLRP9, NOLC1, NOS3, NPBWR1, NPNT, NPR1, NPS, NR1H2, NR1H4, NRAS, NUDT13, NUMA1, NUP43, NUP54, OOEP, OPA1, OR1J2, OR4C5, OSBP, OSM, OTOF, OXT, PCNA, PEF1, PEX19, PGK1, PHYKPL, PICALM, PID1, PINK1, PIWIL3, PLA2G2A, PLEKHA1, PLEKHA8, PLG, PLXNB2, PMEPA1, PMM1, PPARG, PPM1A, PRDX2, PRDX5, PRKACG, PRKCB, PRKCD, PROC, PSMA6, PSMB7, PSMC3IP, PTEN, PTGDS, PTPN20, PURB, PYDC1, RAB21, RAB2A, RAB3D, RAD54B, RADX, RARA, RBM17, RBM3, RBMX, RELN, RGN, RHOA, RHOBTB3, RHOC, RILP, RIOK3, RIPK2, RIPOR1, RNF10, RNF111, RNF112, RNF144A, RO60, RPL15, RPS13, RPS27, RPS3, RPS6KB1, RRM1, SAMHD1, SAR1B, SATB2, SCCPDH, SCN1A, SCN4A, SCNN1G, SELENON, SESN2, SFRP1, SGCD, SGSM3, SH2D1A, SH3BGRL, SH3BP1, SH3BP4, SIDT2, SIGLEC8, SIRT2, SIX1, SKIL, SLC12A2, SLC17A5, SLC29A2, SLC45A1, SLC6A6, SLC9D1, SMAD2, SMC5, SMO, SNAI1, SOCS5, SOSTDC1, SPEF1, SPHK1, SPI1, SPIRE2, SRF, SRGAP2C, SRRD, STAT6, STAU2, SUFU, SUMO1, SYCE3, SYF2, SYTL5, TAB3, TARM1, TAS2R40, TBC1D24, TBL1Y, TCP1, TENT4B, TFAM, TGFB1I1, TGM2, TGS1, THOP1, TIPARP, TLR1, TMEM120A, TMEM38B, TNFRSF10A, TNFRSF14, TNR, TOP1, TRAF3, TRAPPC2L, TRIM72, TSPO, TUBB2A, TYROBP, UBA5, UBE2A, UBE2J1, UNC119, UNC45A, UQCC2, USP34, VNN1, VSIR, WASL, WFS1, WHRN, WNT3A, WNT7B, WRN, XCR1, YIPF5, YWHAZ, ZACN, ZC3H12A, ZC3H4, ZCCHC10, ZEB1, ZFP30, ZNF12, ZNF300, ZNF385A, ZNHIT3, ZSCAN1
